Paper: PMC9587286
Source: Rummagene, which extracts columns of genes from supplementary tables. Genes are given as human symbols even where the study used another organism, and not in the table's order.

Column: 41419_2022_5335_MOESM11_ESM.xlsx-oeH6-specific_proteins-Gene_Symbol
Caption: MS-oeHDAC6 specific proteins
Genes (248): UBAP2, SERPINB4, COXFA4, FMR1, IPO9, RACGAP1, JUP, KRT6B, ACP1, STRAP, MCM7, ZNF326, UBAP2L, LDHA, GTPBP1, RPL35, SRP9, XRN1, PSPC1, DNTTIP2, RACK1, H1-0, ARPC1B, RFC4, HDAC1, PHRF1, PTBP1, KRT78, MOV10, AHCTF1, PLAA, PSMC1, PFKFB3, SPIN1, RPL17, RECQL4, ELAVL1, WWP1, RPS8, SGPL1, KREMEN1, CTNNB1, EGFL7, USP15, CASP14, SF3A2, RBBP6, RPS17, ERH, SEC61B, CCT4, MYH14, RPL36A, PRDX1, RBMXL1, ECT2, HRNR, NONO, GPSM2, RIOK1, SNRPN, DCD, ARG1, NCCRP1, MTDH, MPHOSPH10, RPL8, GCNA, SNRPD2, ZNF638, NPM1, HNRNPUL1, CCT3, RPS3, STAU2, HBB, KIF23, HNRNPM, YBX3, YTHDC1, PRKRA, LGALS7, DNAJA1, KEAP1, RPLP0, CGNL1, RPS27, PPIL4, GAR1, SYNE1, TJP1, NAMPT, RTRAF, DIDO1, ZNF598, ATP5MK, LUC7L3, DNAH7, HSPH1, PRKDC, SNRPD3, DDX55, CAD, EPPK1, PSIP1, ZC3H7B, MGA, BCLAF1, ALPK2, KIF2C, INA, KRT18, VDAC2, RPS20, UGDH, RPS2, KRT74, HBA2, REXO1, NSD2, C1orf35, RFC3, FASN, HDAC6, ASCC2, NCOR2, MYL6, CSNK1D, GPATCH4, EEF1D, TENT4B, SMARCC1, YWHAQ, RPS26, CHD2, NUMA1, ADD1, RPS27L, KRT80, DSC1, CCAR2, RUFY2, RPL23, KARS1, ABT1, SHTN1, CPSF3, HSPA8, MYO1C, PRMT5, MACF1, MAP3K7, RECQL, USP7, LONP2, RALY, FRMPD1, ZNF207, EDC4, SRCAP, DBN1, KRT17, TUBB2A, EIF4G1, GTF3C2, JAK1, UTP3, FARSA, COPB2, RAB8B, PALM3, METTL14, RPS10, TGM3, CAMSAP3, EXOSC5, ZC3H11A, MRPS27, PPM1B, DDX6, RPL18A, RPS14, VARS1, SNRPB2, ALDOA, FBL, TAB2, CDK11B, CALML5, RPL21, PPP1CB, SERPINB12, SQOR, FANCA, DYNC1H1, SCYL2, TMPO, ATP5F1A, KPRP, HYOU1, CTNND1, PUSL1, RBMX2, GCC2, EIF3G, PFKFB2, POLR2B, MBNL1, SRRT, ANKHD1, RPS9, RPL36, MRPL22, NAT10, IPO5, SF3B2, RBM17, RUVBL2, RPS13, HSPA5, MRPL53, SLTM, SPATS2L, XRCC5, TCP1, ATP5F1C, NOM1, CHD1L, RSBN1L, PES1, HNRNPH1, DDX54, ANLN, RBM34, DKC1, H1-10, DIMT1, LRRC59, DDX1, ZFR, NFIA, SLC25A6, SPOUT1, TRA2A, COPG1, FLG2, PPP2R2A, RAN

Column: 41419_2022_5335_MOESM11_ESM.xlsx-oeH6-top100proteins-Unnamed_1
Caption: MS-oeHDAC6 specific proteins
Genes (106): PTBP1, PRDX1, BCLAF1, RAB8B, SRP9, RBMXL1, PFKFB3, KIF2C, PRMT5, SLC25A6, HSPH1, RPL17, NUMA1, MCM7, SLTM, NONO, PHRF1, FASN, C1orf35, RPL23, FLG2, ZNF638, FBL, RPS13, YBX3, PPM1B, ARG1, RACGAP1, GTPBP1, MRPS27, DIMT1, RPL18A, CCT4, LONP2, DIDO1, STRAP, ZFR, SNRPD2, MAP3K7, RIOK1, RBBP6, RPLP0, RPL36, JUP, TMPO, RPS27L, PRKDC, PPP2R2A, MACF1, NAT10, VDAC2, CCT3, TCP1, SPATS2L, EIF4G1, USP15, RPL36A, HNRNPM, PPIL4, HSPA5, TGM3, RPS27, EPPK1, NAMPT, SCYL2, RACK1, SF3B2, PFKFB2, HDAC6, RPS3, KEAP1, ASCC2, SRRT, RPS14, XRCC5, HBB, CASP14, TUBB2A, MGA, PRKRA, RPL8, CDK11B, MYH14, RPS9, DDX6, USP7, MPHOSPH10, FARSA, FMR1, ATP5F1A, ATP5MK, DDX1, HSPA8, JAK1, RPS8, MOV10, LDHA, RPS2, YTHDC1, CCAR2, RUFY2, RPL21, CPSF3, COPB2, GCC2, CHD2

Column: 41419_2022_5335_MOESM11_ESM.xlsx-vector-specific_proteins-Gene_Symbol
Caption: MS-oeHDAC6 specific proteins
Genes (223): MRPS15, PCDH9, RPL21, SART3, RPL26, RPS13, PRKRA, RPL36A, SMARCA2, PCBP2, TAB2, RRP15, FNBP4, DDX55, HSPH1, SND1, DDX31, CHD3, AKAP12, NUMA1, LRRC47, MAP4K4, MRPL39, KIF14, TMPO, TRIM28, LIMA1, PRPF4, TWNK, ECT2, KPNA2, LRRC59, DDX28, CAND2, CPSF1, TBL3, UTP23, TERF2, EIF4G1, JUP, LARP4B, ZBTB21, DDX54, ARHGDIG, RPS28, MCM6, RPN1, THEMIS2, ZNF541, TRMT10C, PTBP1, CCDC59, DBR1, CSNK1A1, ZC3H15, ESCO2, CNOT1, SMARCA4, MRPL16, CSDE1, PPP2R2A, ISOC1, PRR11, MYH14, SPATS2L, STAU2, ANKRD17, RBM34, EXOSC1, ZNF638, PSMC1, RBM17, RPL36, SRRT, RPL23, SCYL2, NOP53, RRS1, NPM1, BAZ1A, RPS5, NSUN5, GTF3C5, RPL18A, SPATS2, TPX2, RPS14, RPS23, KNOP1, ZNF574, SENP3, MTDH, KRT19, MACF1, DDX6, FBL, DDX51, ABCF2, GEMIN5, USP42, CCT5, PRDX1, ATXN2, XRCC5, TERF1, TRPM4, PES1, RPL9, TH, OGT, HBB, KRT8, DDX52, RACK1, MAGEB2, RPS24, PELP1, HES7, STT3B, EXOSC9, HJURP, UTP20, RFC4, TSLIG3A, EIF3D, RBM6, AQR, LOC102724594, SMARCC2, TRIM56, MYO5A, INO80, PRMT5, DBN1, RPS2, KHDRBS3, KRR1, TRMT2A, PLRG1, RPS8, DDX1, SUZ12, SPOUT1, RMP64, KIF23, MDC1, SRP9, ATP5F1A, FMR1, SETX, CBX4, ALYREF, LIG3, TAOK3, ZC3H11A, SRSF5, TOP3B, ACACA, DCAF13, ASCC2, FIP1L1, RALY, RPLP0, MRPL19, YBX1, EIF2S1, CTCF, SRSF3, CDK11A, DRG1, ELAVL1, MRPS9, EXOSC10, RPL17, THOC1, AFG2A, OLA1, CPNE7, MOV10, NSD2, RPL29, MRPL24, TBL2, AIMP2, SPEN, TRMT1L, TRMT112, RACGAP1, CCT2, PHRF1, KPNA6, PPP1R26, U2AF2, RPS3, PFKFB3, SLTM, GTPBP1, YLPM1, UHRF1, SF3B2, NSA2, RPS20, RALGAPB, NAT10, FASN, AP2S1, IGHMBP2, PABPN1, RPS9, PPP1CA, WDR11, HSPA8, NONO, RBMX, H2BC12, RPS7, HNRNPH1, HNRNPAB, CCAR2, KIF2B, DDX56, ARHGEF2, HCFC1

Column: 41419_2022_5335_MOESM11_ESM.xlsx-common_proteins-Gene_Symbol
Caption: MS-oeHDAC6 specific proteins
Genes (371): SLAIN2, KRT9, DHX9, THOC2, SF3B3, SART1, EIF4A3, UBTF, U2SURP, PNN, LMNA, KRT6C, DHX37, DHX57, ZFC3H1, HNRNPM, PRRC2A, SRSF7, CPSF7, MAP4, RPL27A, ESF1, SRP68, DDX17, TMA16, WDR3, DDX21, RPS3A, CAPZB, EIF3C, RPL14, RPS19, DSTN, SRSF1, RPL19, STAU1, PCDHA6, HNRNPK, NUFIP2, GNL2, EZR, SRP72, PRP4K, HNRNPR, SON, AP2B1, RRP9, FXR1, CPNE3, PABPC1, GRWD1, NOC2L, MRPL3, SMARCA5, ILF3, SRBD1, DDX23, PDCD11, RPL15, NOP2, POLR1E, MYO1B, RRP12, DDX42, CHD1, SRSF9, NKRF, SFPQ, CHERP, YTHDC2, EEF1G, RPL38, EIF5B, PA2G4, ELOA, HNRNPA3, IGF2BP3, LLGL2, STK38, RPS4X, H1-2, GAPDH, RPL13, NEMF, DDX24, GTF3C1, ILF2, G3BP1, RPL11, POLRMT, NUCLEOLIN, PRPF6, TUBB4B, DHX40, WDR77, HSPD1, CD44, KIF11, ZNF768, SSRP1, EIF3B, RBM10, SMCHD1, RPL4, SRPK1, RPL23A, THRAP3, EEF2, GTPBP4, EIF2S2, KRT2, G3BP2, POLR1G, RPL3, RNF10, XRN2, HNRNPA1, S100A9, CTTN, RPS11, MKI67, HELZ2, CLTC, TRIM21, CFL1, SCAF1, RPL22, ZNF525, SF3A1, EIF2AK2, HP1BP3, RPL28, KRT14, PTCD3, TFB1M, FTSJ3, DHX15, SPTAN1, RPS15A, RFC2, RBM28, BUD13, RBM15, LSG1, MYO1C, PRPF8, GNL3L, KRT77, SF3B4, PARP1, HSP90AB1, TAF15, TOP1, NSUN2, AGL, BCLAF1, TUBA1C, SYNCRIP, MRPL10, KCTD5, RCC2, DNAJC21, MCM3, ABCF1, RPF2, FLNA, CPSF6, RRBP1, MYH9, HNRNPD, ERI1, NUSAP1, PURA, MRPS12, IARS1, RPS12, WTAP, TCF25, SRRM2, CPSF2, PPP1R10, NOP56, SAFB, MAP7D1, FXR2, LUC7L2, HNRNPU, EFTUD2, HERC5, RPL30, CKAP4, ASPH, EPRS1, ATP5PO, RSL1D1, SERBP1, RTCB, RPS27A, ACIN1, POP1, SNRNP200, SPTY2D1, ZC3HAV1, RPSA, MYBBP1A, HNRNPA2B1, KHDRBS1, RPL32, DNMT1, PARP2, FUS, TUBB, PARP4, MTREX, PAK1IP1, DDX3X, RPL7A, PABPC4, AP3D1, WDR36, TRIP12, OTUD4, LYAR, HSPA9, ARHGEF10, RPL34, RPL13A, CDC5L, MARK2, MATR3, UPF2, RPL18, UTP18, SF3A3, PGAM5, EIF4B, RPS6, TCOF1, DDX10, CBLL1, PLEC, CHD5, HNRNPL, HSP90AA1, ATXN2L, MRPL43, MVP, RUVBL1, MYO6, VIRMA, LUZP1, ATAD3A, DDX5, RRP1, IQGAP1, KRT10, KIFC1, RPL7, SF3B1, RPL6, SNW1, ZBTB11, POLR2A, SNRPA1, RFC1, PCBP1, SLC25A5, KIN, ANXA2, DDX50, KIF2A, HNRNPF, DNAJA3, DDX47, SLC25A3, DNAJC13, NOP58, LOC102724159, RPL10, TAB1, EBNA1BP2, EIF3A, LARP4, RPS25, SPTBN1, KIF1C, FAM120A, ACTN4, PKM, TRIM25, RFC5, MAP7, METAP2, BMS1, EEF1A1, LARP1, RPL10A, CCDC88C, KRT16, KRT1, RBM5, PWP1, GTF3C3, ZNF512, NCBP1, PRRC2C, TUT7, RPL24, MYO1D, UPF1, XRCC6, PRPF31, RPL37A, DDX18, RRP1B, PSMD4, NT5C2, BUB3, ZC3H13, AHNAK, SRPK2, MYH10, RPL12, ADAR, RBM14, TUFM, PKP3, TSR1, HSPA4, PPIG, EIF4A1, SNRNP70, DSP, POLDIP3, ACTB, MRPL1, KRI1, HMMR, GNL3, CEBPZ, CAPRIN1, HDLBP, PRPF19, C8orf33, RPS16, S100A8, BOP1, CLK3, H4C1, KIF5B, ASCC3, RPL5, USP10, SRSF6, AP2A1, DHX30, WDR26, RPS18, DST, COPA, IVNS1ABP, IK, KRT5, HSPA1B, HNRNPC, GNAO1, WDR33, HSP90B1, SUPT16H, NOC3L, RNPC3
